Paper: PMC9886283 (part 47 of 238)
Gene lists read by software from the paper's tables and supplementary files (Rummagene). Names were converted to human gene symbols, whatever the organism studied; row order is not kept.

Column: Table1.XLSX-target_module_up_symbol-Unnamed_222
Caption: Click here for additional data file
Genes (2411): A4GALT AAK1 AATF ABCA3 ABCA5 ABCC3 ABCC5 ABCC6 ABCE1 ABHD14A ABHD6 ABITRAM ABL1 ABR ACAA1 ACAD10 ACADL ACBD3 ACKR4 ACLY ACOT9 ACP3 ACTA2 ACTC1 ACTL6A ACTL6B ACTN3 ACTR1A ACTR3B ACVR2A ACVRL1 ADAM10 ADAM11 ADAM17 ADAM9 ADAMDEC1 ADAMTSL3 ADAP2 ADAT1 ADCY3 ADCY6 ADGRL3 ADH1A ADH1B ADIRF ADK ADM2 ADO ADORA1 ADORA2B ADRA2C ADRB2 ADTRP AEN AFF4 AFG2B AFG3L2 AFTPH AGL AGO3 AGPAT4 AGR2 AGRN AHCTF1 AHCY AHNAK2 AIMP1 AIMP2 AJAP1 AK1 AKAP8 AKR1C1 AKR1C3 AKT1 ALDH1B1 ALDH1L1 ALDH3B1 ALDOC ALG5 ALMS1 AMD1 AMDHD2 AMPD1 ANAPC15 ANGEL1 ANGPTL2 ANK1 ANKH ANKMY2 ANKRA2 ANKRD10 ANKRD17 ANKRD36 ANKRD49 ANO2 ANP32E ANTXR1 ANXA3 ANXA7 AOPEP AP1S2 AP4E1 APC APEX2 API5 APOBEC3G APOBR APOE APOL3 APPL2 AQP3 AQP7 ARAP1 ARC ARF4 ARFGAP1 ARFIP1 ARHGAP15 ARHGAP19 ARHGAP22 ARHGAP25 ARHGDIA ARHGDIB ARHGEF15 ARHGEF17 ARHGEF3 ARHGEF4 ARHGEF6 ARID3B ARID4A ARID5B ARIH2 ARL1 ARL14 ARL4C ARL6IP1 ARMC6 ARMC7 ARMCX4 ARPC1A ARPC3 ARPP21 ARSB ARVCF ASAH1 ASAP2 ASIC2 ASPH ASPSCR1 ATAT1 ATG2A ATG5 ATIC ATMIN ATP13A3 ATP1A1 ATP1B3 ATP2B2 ATP5F1A ATP5F1B ATP5MC2 ATP6AP1 ATP6V0E1 ATP6V1B2 ATP6V1C1 ATP6V1H ATRNL1 ATXN10 ATXN7L3B AUP1 AVEN AVPR1A AXIN1 AXL AZIN1 B3GNT3 B4GALT7 B4GAT1 BACH1 BAG1 BAG5 BAHD1 BAIAP2 BATF BAX BAZ1A BAZ2A BBC3 BCAS1 BCAT2 BCL2 BCL2A1 BCL2L1 BCL2L14 BCL7A BDH2 BEAN1 BECN1 BEX4 BFAR BHLHE41 BICD1 BICRAL BIN3 BIRC3 BIRC5 BLCAP BLM BLMH BLTP2 BLVRA BLVRB BMP1 BMP4 BNC1 BNIP3 BNIP3L BRAP BRCA1 BRD8 BSDC1 BTAF1 BTBD8 BTN2A1 BUB1 BUB3 BUD23 BYSL BZW1 C10orf95 C11orf24 C14orf132 C1R C1RL C1S C1orf159 C1orf174 C2CD2 C2CD2L C2CD5 C2orf68 C3orf18 C5 C5orf15 CA14 CA4 CA5B CA9 CABIN1 CABYR CACNA1A CACNA1H CACNA1I CACNA2D2 CACNA2D3 CACNB4 CACNG2 CACNG4 CACYBP CADM1 CADM3 CALB2 CALCOCO1 CALCOCO2 CALCRL CALM3 CALR CALU CAMK1G CAMTA2 CAND1 CAP1 CAPN1 CAPN11 CAPN7 CARD14 CARD9 CARHSP1 CARMIL1 CARTPT CASK CASKIN2 CASP1 CASP10 CASP5 CASP9 CASQ2 CAV2 CBFA2T3 CBFB CBR3 CBS CBX1 CBX3 CBX4 CBX7 CBY1 CCDC121 CCDC170 CCDC28A CCDC59 CCDC85B CCDC9 CCL11 CCL16 CCL19 CCL2 CCL22 CCL4 CCNA1 CCND1 CCNF CCNL1 CCNL2 CCPG1 CCRL2 CCT3 CCT4 CCT7 CD151 CD1E CD200 CD226 CD247 CD2AP CD2BP2 CD300C CD47 CD58 CD68 CD74 CD81 CD82 CD86 CDC34 CDC37L1 CDC42 CDC45 CDCA3 CDCA4 CDCA8 CDCP1 CDH10 CDH20 CDH22 CDH9 CDIP1 CDK1 CDK12 CDK19 CDK3 CDK6 CDK7 CDKL1 CDKN1A CDKN1C CDKN2D CDON CEACAM1 CEACAM6 CEBPA CEBPZ CEMIP2 CENPF CENPI CENPQ CENPT CEP170B CEP192 CEP57 CEP68 CEP70 CEP83 CERK CERT1 CES1 CETN3 CFAP44 CFAP46 CFAP74 CFB CFI CGGBP1 CGRRF1 CHAF1A CHD5 CHEK2 CHERP CHGB CHI3L1 CHMP1B CHMP6 CHN1 CHP1 CHP2 CHRNA10 CHRNB1 CHSY1 CIAO3 CIDEA CILK1 CILP CIRBP CISD1 CIT CKAP5 CKLF CKS1B CLASP2 CLBA1 CLCN2 CLCN3 CLCN6 CLDN10 CLDN8 CLEC1A CLEC2D CLEC7A CLINT1 CLPP CLPX CLSTN2 CLSTN3 CLTA CLTC CMAS CMPK1 CNDP2 CNIH4 CNKSR1 CNKSR2 CNOT1 CNOT4 CNP CNPY2 CNPY3 CNR2 CNTN2 CNTNAP1 COA1 COA4 COL13A1 COL21A1 COL3A1 COL4A2 COL6A2 COL6A3 COL8A1 COL8A2 COL9A1 COL9A2 COLEC11 COMMD3 COMMD4 COMMD8 COMMD9 COPE COPG1 COPS4 COQ10B COQ4 COQ6 COQ8A COX11 COX15 COX16 COX6B1 CP CPEB1 CPM CPNE7 CPSF6 CPT2 CPVL CR2 CRB1 CRCP CREB3L1 CREB3L2 CREBBP CREBL2 CRELD2 CRH CRK CRKL CRTAP CRTC1 CRY2 CRYAB CS CSDC2 CSE1L CSNK1G1 CSNK1G3 CSNK2A2 CSPP1 CSRNP2 CSTB CTBS CTH CTNNAL1 CTNNBL1 CTNND1 CTR9 CTRL CTSC CTSD CUBN CUL2 CUL7 CWC25 CXCL5 CXCR4 CYB5R1 CYBRD1 CYP19A1 CYP2D6 CYP3A5 CYP46A1 CYP4F11 CYTH1 CYTH2 CYTH3 DAG1 DAXX DAZAP1 DCAF17 DCAF6 DCLK2 DCPS DCTD DCTN2 DCUN1D2 DDB2 DDHD2 DDIT3 DDX10 DDX23 DDX27 DDX42 DDX50 DEK DELE1 DENND2A DENND2D DENND4A DENND6B DENR DEPP1 DET1 DFFB DGCR2 DGCR8 DGKG DGKI DGLUCY DHFR DHX15 DHX29 DHX34 DHX35 DHX57 DHX8 DIO1 DIP2A DIP2C DIPK2B DIXDC1 DKC1 DKK1 DKK3 DLGAP5 DLST DMAC2L DMPK DMTF1 DNAAF5 DNAH17 DNAI4 DNAJA1 DNAJB9 DNAJC10 DNAJC13 DNAJC16 DNAJC24 DNAJC8 DNAJC9 DNASE1L3 DNM1 DNMT3B DNTTIP2 DOCK4 DOCK5 DOCK9 DOK2 DOK4 DOK5 DOP1B DPH2 DPP3 DPY19L4 DR1 DRC11 DRC4 DSCC1 DSN1 DSTYK DTNA DTX4 DUSP1 DUSP10 DUSP11 DUSP14 DUSP3 DUSP5 DUSP6 DUSP8 DYNC1H1 DYRK1A DYRK1B DYRK2 DYRK3 E2F1 E2F2 EAF2 ECD ECI2 EDEM1 EDF1 EDNRA EEF1A1 EEF1D EEF1E1 EFCAB11 EFCC1 EFHD2 EFR3B EGFL6 EHBP1 EIF2B3 EIF2S3 EIF3H EIF3L EIF3M EIF4A2 EIF4A3 EIF4B EIF4EBP1 EIF4G2 EIPR1 ELAVL1 ELK1 ELMO3 ELOB ELOVL4 EMC8 EML3 EMP3 EMSY EMX2 ENO1 ENTPD1 ENY2 EPAS1 EPB41L4A EPB41L5 EPCAM EPHA4 EPHA5 EPHB1 EPHB2 EPM2A EPN2 EPPK1 EPRS1 EPS8 EPS8L1 ERBB4 ERCC2 ERCC3 ERCC5 ERG28 ERGIC2 ERICH1 ERLIN1 ERN1 ERP29 ESF1 ESRRG ETV3 EVI2A EVL EXOC1 EXOC7 EXPH5 EZH2 F12 FAAP100 FADS3 FAIM FAM110D FAM114A1 FAM13B FAM216A FAM50A FAM50B FAM8A1 FAP FAS FASTKD1 FASTKD3 FAT1 FAT2 FBXL12 FBXO11 FBXO2 FBXO41 FBXW4 FCGR2C FCGR3B FCHO1 FEM1B FEZ2 FFAR3 FGFBP1 FICD FKBP14 FKBP3 FLRT2 FLRT3 FLT1 FLT4 FMO3 FOS FOSL1 FOXA1 FOXC2 FOXF2 FOXJ2 FOXM1 FOXO3 FPR3 FRG1 FRK FRYL FUCA1 FUS FUT1 FXN FXR2 FXYD3 FZD2 FZD4 GABARAPL1 GABARAPL2 GABBR1 GABRA4 GABRD GABRG2 GAD2 GADD45A GADD45G GADD45GIP1 GAGE1 GAL3ST4 GALNT1 GALNT12 GALNT3 GALNT7 GAN GART GATA2 GATA3 GATB GATD3 GBE1 GCC1 GCC2 GCHFR GDE1 GDI1 GDI2 GDPD5 GEMIN2 GET1 GFPT1 GFRA2 GGNBP2 GIMAP6 GINS1 GINS3 GJA4 GJB1 GJB3 GLB1 GLDC GLI2 GLOD4 GLRX GLT8D2 GM2A GMCL1 GMIP GMPR GNA15 GNAI1 GNAI2 GNAI3 GNB1L GNB2 GNG11 GNG13 GNG3 GNL3 GNPDA1 GNRH1 GOLGA4 GOLGA5 GOLGA7 GOLGA8A GOLGB1 GORASP2 GPALPP1 GPATCH2L GPATCH3 GPC1 GPER1 GPR107 GPR161 GPR162 GPR3 GPR37L1 GPR63 GPRASP1 GPRC5B GPX3 GREM1 GRIA4 GRIK4 GRIN1 GRM3 GRN GRSF1 GRTP1 GRWD1 GSE1 GSTA1 GSTM4 GTF2E2 GTF2F1 GTF2H5 GTF3C3 GTPBP3 GTPBP8 GUCY1B1 GYG1 H1-0 H1-2 H2AC6 H2AX H2AZ2 H2BC11 H2BC9 HACD1 HAGH HAPLN1 HAPLN2 HBB HCFC1R1 HCN2 HDAC1 HDAC2 HDAC6 HDAC7 HDDC2 HDGFL3 HDHD3 HEATR1 HEG1 HELLS HERC2 HERC6 HERPUD1 HES2 HHEX HIC1 HILPDA HINFP HIP1R HIPK2 HIRA HJURP HK2 HLA-DRA HLA-F HLTF HMBS HMGCL HMGCR HMOX1 HNRNPA1 HNRNPA2B1 HNRNPA3 HNRNPD HNRNPF HNRNPH3 HNRNPR HNRNPU HOMER1 HOMER3 HOPX HOXA10 HOXA2 HOXA4 HOXA7 HOXC13 HOXC4 HOXC6 HOXD3 HP HP1BP3 HPCA HPRT1 HPSE HRC HRK HS2ST1 HS3ST1 HS6ST1 HSBP1 HSD11B2 HSD17B10 HSF4 HSP90B1 HSPA14 HSPA4 HSPA6 HSPB1 HSPB3 HSPD1 HTATSF1 HTRA1 HUWE1 HYAL3 HYAL4 HYOU1 ICAM3 ICE2 ICMT ID2 IDE IDH3G IDO1 IDS IER3 IFI44 IFI6 IFIH1 IFIT5 IFITM2 IFNAR1 IFT25 IFT38 IFT88 IGBP1 IGF1R IGF2R IGFBP2 IGFBP6 IGHMBP2 IGSF9B IKBKB IKBKE IL10RA IL13RA1 IL1B IL1R1 IL2RA IL36R IL7 IMP3 IMP4 IMPACT IMPDH1 IMPDH2 ING3 INO80B INPP5B INPP5E INTS3 IPO5 IQSEC2 IRAG2 IRF9 IRX4 ISCA1 ISG20 ITCH ITFG1 ITGAE ITGAL ITGB5 ITGB6 ITGB7 ITPKA ITPKC ITPRID2 IVNS1ABP JADE1 JADE2 JCAD JMJD6 JRKL JUNB KALRN KANSL1L KANSL2 KAT2A KAT6A KAT7 KATNBL1 KAZALD1 KCNA1 KCNC1 KCNC4 KCNG1 KCNH6 KCNJ3 KCNK1 KCNK2 KCNN4 KCTD17 KCTD20 KCTD5 KDELR3 KDM2A KDM3B KDM4D KDM5A KDM8 KHDC4 KHDRBS1 KHDRBS2 KIAA0753 KIDINS220 KIF11 KIF17 KIF1A KIF1B KIF23 KIF4A KIFC1 KLF5 KLHDC2 KLHDC3 KLHDC8A KLHL18 KLHL21 KLHL24 KLHL36 KLHL4 KLHL9 KLK13 KLRB1 KREMEN2 KRT10 KRT31 KRT32 LACTB2 LAGE3 LAMA4 LAMB2 LAMP1 LARP4 LATS1 LBH LBR LCAT LCN2 LDB2 LDB3 LETMD1 LGALS3BP LGALS8 LGMN LHCGR LHFPL6 LILRB5 LIN7B LIPA LIPG LITAF LLGL1 LMBR1L LMNB2 LMTK2 LONP1 LPAR2 LPAR3 LPCAT3 LPCAT4 LPGAT1 LPIN2 LPL LRBA LRCH4 LRP2BP LRRC17 LRRC8E LRRN2 LSAMP LSM1 LSM3 LSM4 LSM5 LSM6 LSP1 LST1 LTA4H LTF LY75 LYN LYPLA2 MACO1 MACROD1 MAD2L1 MAFF MAGED1 MAGED2 MAGT1 MAL MALL MAN2A1 MAN2B1 MAN2B2 MAN2C1 MAOB MAP1LC3B MAP2 MAP3K12 MAP3K13 MAP3K4 MAP3K7 MAP4K2 MAP7 MAP7D1 MAP9 MAPK1 MAPK11 MAPK7 MAPK8 MAPKAPK2 MAPKBP1 MARF1 MAST3 MATR3 MAU2 MB MBD1 MBNL1 MBTD1 MBTPS1 MCC MCFD2 MCM10 MCOLN1 MDM2 ME1 ME2 MED1 MED17 MED8 MEF2C MEF2D MEGF8 MELK METAP1 MEX3C MEX3D MFAP1 MFAP2 MGAT2 MGRN1 MID1IP1 MID2 MIER2 MIIP MILR1 MINDY1 MITF MKLN1 MKRN1 MLLT10 MLX MLXIPL MMACHC MMD MMP1 MMP15 MMP19 MMP24 MMP27 MMP28 MMP9 MNAT1 MNT MOCS1 MPPED1 MPRIP MPZ MROH7 MRPL17 MRPL19 MRPL23 MRPL24 MRPL3 MRPS11 MRPS16 MRPS18A MRPS30 MRPS33 MRPS35 MSH2 MSRA MSRB1 MST1 MTHFD2 MTHFS MTNAP1 MTSS2 MTUS2 MTX2 MUC1 MUL1 MUS81 MUTYH MVD MVP MXD1 MXD4 MYBPH MYC MYCBP2 MYF5 MYH9 MYL12B MYL4 MYL5 MYL6B MYLIP MYNN MYO10 MYO15B MYO16 MYO19 MYO9A MYO9B MYOZ3 MYT1 MZF1 N4BP2L2 NAAA NAALAD2 NAALADL1 NACC2 NAGK NAGLU NAGPA NAIP NALF1 NALF2 NAMPT NAP1L1 NARS2 NAT10 NAXD NBEA NBR1 NCAN NCAPG NCAPG2 NCAPH NCBP1 NCBP3 NCDN NCF2 NCOA3 NCOA4 NCSTN NDUFAF4 NDUFB1 NDUFB11 NDUFB8 NECAB2 NEDD4L NEK3 NEK4 NEK9 NET1 NETO2 NFATC4 NFKBIA NFKBIB NFKBIE NFYA NFYC NGDN NHERF1 NHP2 NINL NIPAL3 NIT2 NKTR NKX3-1 NLE1 NLGN4X NME4 NME7 NMI NMNAT2 NNT NOAZFP NOD1 NOL11 NOLC1 NONO NOP10 NOP2 NOP53 NOS3 NOSIP NOTCH1 NOTCH4 NOVA2 NOX4 NPC1 NPC2 NPL NPM3 NPR2 NPTN NQO2 NR1H2 NR3C2 NR4A3 NRBF2 NRGN NRIP1 NRL NRN1 NRP2 NRTN NRXN2 NSF NSG2 NTF3 NUCKS1 NUCLEOLIN NUMA1 NUP153 NUP37 NUP43 NUP58 NUP62 NUPR1 NXF1 NXPH3 OGG1 OLFML2B OMG OPA3 OPTN OR10H3 OR12D3 ORAI2 ORAI3 ORC2 ORC3 ORC6 ORMDL2 OS9 OSBPL2 OSBPL8 OSGEP OSGIN2 OSTM1 OVOL1 OXTR P2RX4 P4HA2 PABPC4 PACC1 PACS1 PACSIN3 PAFAH1B1 PAFAH2 PAK3 PANK4 PARL PARN PARP12 PARP3 PARP6 PARP8 PARVA PAX6 PBK PBX3 PBXIP1 PC PCBP4 PCDH12 PCDH8 PCDH9 PCDHA9 PCDHB6 PCF11 PCGF3 PCNX4 PCYOX1L PCYT1A PDCD6 PDCD6IP PDE1B PDE3B PDE4A PDE4B PDE4D PDE6B PDHX PDK4 PDLIM2 PDP1 PDYN PDZD7 PDZD8 PEA15 PECR PEX11A PEX12 PEX19 PFAS PFKFB2 PFKFB3 PFKL PFKM PGAP6 PGLS PGM1 PGPEP1 PGRMC1 PHB1 PHGDH PHIP PHKA1 PHKG2 PHYH PIAS2 PIDD1 PIGA PIGF PIGH PIGV PIK3IP1 PINK1 PIP4K2B PIR PITPNB PITPNM1 PITRM1 PKMYT1 PKN1 PKNOX2 PKP3 PLA2G15 PLA2G4A PLA2G6 PLAC8 PLAG1 PLAU PLCB2 PLCB3 PLCE1 PLCG2 PLCH1 PLCL1 PLCL2 PLCXD1 PLD2 PLD3 PLEKHB2 PLEKHJ1 PLEKHO1 PLK1 PLOD1 PLP1 PLPPR2 PLPPR4 PLSCR1 PLSCR3 PLTP PLXNA3 PMAIP1 PMEPA1 PMF1 PMPCA PMS1 PNKP PNMA2 PNMA8A PNO1 PNP PNPLA4 POGK POGLUT2 POLA2 POLD2 POLD4 POLE2 POLM POLR1C POLR2C POLR2D POLR2G POLR2I POLR2K POLR3G POLR3K POLRMT POP5 POP7 POU2AF1 POU3F2 POU6F1 PPA1 PPARA PPARD PPCS PPFIA3 PPIE PPIF PPIH PPL PPM1H PPOX PPP1CC PPP1R10 PPP1R13B PPP1R14B PPP1R15A PPP1R37 PPP1R3A PPP1R8 PPP2R1A PPP2R2A PPP2R3B PPP2R5B PPP2R5C PPP3CA PPP4R1 PPP6C PPP6R1 PPP6R2 PRC1 PRCP PRDM1 PRDM10 PRDX4 PRKAA2 PRKCB PRKCD PRKCH PRKCQ PRKG1 PRKN PRMT1 PRMT2IP PRORP PROS1 PROZ PRPF38B PRPF39 PRPF4 PRPF8 PRPS1 PRPS2 PRR15L PRR5L PRRC1 PRRC2B PRRG4 PRSS16 PRX PSAP PSKH1 PSMA1 PSMB3 PSMB6 PSMB8 PSMD10 PSMD11 PSMD12 PSMD3 PSMD9 PSME3 PSME4 PSMF1 PSPH PTCH2 PTDSS1 PTGER4 PTGS1 PTK2B PTPN1 PTPN12 PTPN2 PTPN3 PTPN6 PTPRC PTPRF PTPRO PTPRR PTPRU PTTG1 PUM3 PWP2 PXDC1 PXMP2 PXMP4 PXN PYCR1 QRICH1 QSER1 QTRT1 R3HCC1L RAB11B RAB11FIP2 RAB15 RAB17 RAB21 RAB31 RAB3A RAB3GAP2 RAB4A RAB5A RAB9A RABGGTB RABIF RAC2 RAD23A RAF1 RALB RALGAPA1 RANBP10 RANGAP1 RAP1B RAP1GAP RAPGEFL1 RARG RASA1 RASL10A RBBP4 RBKS RBM14 RBM15 RBM23 RBM25 RBM41 RBM47 RBP4 RCAN1 RCC1L RCHY1 RDH11 REL RELB RERGL RETREG3 RETSAT RFK RFNG RFX3 RGS11 RGS17 RGS19 RGS2 RGS9 RHBDD3 RHBDL1 RHOA RHOC RHOF RHOG RHOQ RHOT2 RIBC2 RIC3 RIDA RIMS1 RIOX2 RIPOR1 RLIG1 RMC1 RMDN1 RMND5B RNASE1 RNASEH2A RNASET2 RNF128 RNF187 RNF19A RNF19B RNF2 RNF25 RNF44 RNFT2 RNPS1 RO60 ROBO4 ROCK2 ROM1 ROR1 RORC RPAP3 RPGRIP1L RPH3AL RPL11 RPL12 RPL19 RPL23A RPL27 RPL31 RPL32 RPL35 RPL35A RPL36AL RPL4 RPL7A RPLP1 RPN2 RPP14 RPP30 RPP38 RPS14 RPS15A RPS2 RPS23 RPS27A RPS29 RPS5 RPS7 RPSA RRAGB RRAGC RRN3 RRP1B RRP8 RSF1 RSL1D1 RSL24D1 RSRC1 RUBCN RUNDC3B RUNX1T1 RUSC1 RUVBL1 RXYLT1 RYR3 S100A8 S100PBP SACK1E SACS SAE1 SALL2 SAMD14 SAMD4B SAMSN1 SAR1A SAR1B SATB1 SBF1 SBNO1 SCAF8 SCAMP2 SCAMP5 SCARB1 SCARB2 SCCPDH SCD SCN3B SCN4A SCNN1D SCPEP1 SCUBE2 SDF2 SDHB SDR39U1 SEC11A SEC13 SEC16A SEC23A SEC24B SEC24D SEC61A1 SEC63 SECISBP2L SEH1L SELENOT SELL SENP3 SENP6 SEPHS1 SERBP1 SERINC1 SERINC5 SERPINB1 SERPINB6 SERPINB7 SERPINE2 SESN1 SET SETBP1 SETD4 SEZ6L SF3A3 SF3B3 SFI1 SFN SFPQ SFRP5 SFXN1 SGCB SGCD SGPP1 SH2B1 SH2B2 SH2D3A SH3BGR SH3BP5 SH3PXD2A SHC1 SHCBP1 SIAH1 SIGLEC8 SIGMAR1 SIK1 SIRPA SIRT1 SIRT4 SKIC2 SKIC8 SKP1 SKP2 SLAMF1 SLAMF8 SLC11A2 SLC12A4 SLC15A3 SLC16A4 SLC17A5 SLC19A1 SLC19A2 SLC1A3 SLC22A3 SLC22A5 SLC24A3 SLC25A13 SLC25A24 SLC25A28 SLC25A37 SLC25A46 SLC26A6 SLC27A2 SLC27A3 SLC28A3 SLC29A3 SLC2A1 SLC2A10 SLC2A11 SLC30A5 SLC33A1 SLC34A2 SLC35A1 SLC35A3 SLC35E2B SLC35H1 SLC38A7 SLC39A14 SLC4A1AP SLC4A2 SLC4A8 SLC52A1 SLC67A1 SLC67A2 SLC6A1 SLC6A8 SLC6A9 SLC75A1 SLC7A10 SLC7A11 SLC8A2 SLC9A2 SLC9A6 SLC9A7 SLCO3A1 SLIRP SLITRK2 SLITRK3 SLPI SMAD9 SMARCA2 SMARCD2 SMARCE1 SMC4 SMG5 SMNDC1 SMPD3 SNAPC1 SNAPC3 SNCG SND1 SNPH SNRNP200 SNRNP70 SNRPD1 SNRPE SNRPN SNUPN SNX11 SNX13 SNX27 SOAT1 SOCS2 SOCS6 SOD1 SORCS3 SORD SORL1 SORT1 SOS1 SOS2 SOX18 SOX2 SOX3 SOX4 SOX5 SOX9 SP4 SPACA9 SPAG4 SPAG7 SPATA2L SPATA7 SPC25 SPCS3 SPG11 SPIDR SPIN1 SPOCK3 SPON1 SPRYD7 SPSB1 SPTBN4 SPTLC2 SQOR SRBD1 SRC SRF SRM SRPRB SRRM1 SRSF1 SRSF3 SRSF7 SS18L2 SSB SSBP1 SSBP3 SSNA1 SSPN SSR1 SSR2 SSR4 SSRP1 SSX7 ST3GAL2 ST3GAL5 ST8SIA3 ST8SIA5 STAC STAMBP STEAP1 STEAP1B STEAP3 STEEP1 STIMATE STK10 STK17A STK17B STK4 STMN1 STOML2 STON1 STRN STT3A STX3 STX4 STX6 STXBP1 STXBP5L STYK1 STYXL1 SUB1 SUCLA2 SUCLG1 SUCLG2 SUGP1 SULF1 SUMO3 SUOX SUPT7L SUPV3L1 SURF2 SUSD4 SUV39H1 SYK SYN1 SYNC SYNCRIP SYNGR1 SYNGR3 SYNJ1 SYT5 SZRD1 TAB2 TAC1 TAC3 TACC3 TACO1 TAF1 TAF10 TAF1A TAF1C TAF5 TAF5L TAOK3 TAP2 TARBP1 TARBP2 TAS2R16 TATDN2 TBC1D17 TBC1D30 TBC1D31 TBC1D4 TBC1D8 TBC1D8B TBC1D9B TBCB TBL1XR1 TBPL1 TBR1 TBX2 TBX5 TCEAL2 TCERG1 TCF21 TCF3 TCF7 TCIM TCIRG1 TCTA TDP1 TDP2 TDRD7 TDRKH TEF TENM4 TERF2IP TESK1 TEX10 TF TFAM TFCP2L1 TFIP11 TFPI TGFB3 TGFBR2 TGFBR3 TGM1 THAP7 THNSL1 THOC2 THOC6 THOC7 TIAL1 TIAM1 TICAM1 TIGAR TIMM13 TIMM23 TIMM50 TIMM8B TIMP2 TIMP4 TIPARP TIPIN TK2 TLL2 TLR3 TM2D1 TM4SF5 TM7SF2 TMC5 TMCC2 TMCO1 TMED10 TMED2 TMEM135 TMEM147 TMEM151B TMEM177 TMEM183A TMEM185B TMEM222 TMEM231 TMEM248 TMEM254 TMEM259 TMEM33 TMEM50A TMEM50B TMEM94 TMOD2 TMPRSS3 TMPRSS4 TMX1 TNFAIP3 TNFRSF10B TNFRSF11A TNFRSF17 TNFRSF25 TNFSF10 TNK1 TNMD TNNI3K TNS1 TOGARAM1 TOMM20 TOMM22 TOMM34 TOP2B TOP3A TOPBP1 TP73 TPM1 TPM2 TPP1 TPSB2 TRA2B TRADD TRAF2 TRAF3 TRAF3IP3 TRAIP TRAK2 TRAM2 TRANK1 TRAPPC6A TRAPPC8 TRIAP1 TRIB1 TRIM13 TRIM2 TRIM21 TRIM45 TRIM46 TRIM52 TRIM62 TRIM8 TRIO TRMT1L TRMT2A TRO TRPS1 TRPV2 TSEN2 TSHZ2 TSKU TSNAX TSNAXIP1 TSPAN1 TSPAN12 TSPAN4 TSPAN6 TSPAN8 TSPYL1 TTC12 TTC19 TTC22 TTC33 TTLL3 TTLL4 TUBA4B TUBA8 TUBB TUBB2B TUBB4A TUBGCP4 TWF2 TXK TXN TXNRD1 TYK2 TZMP1 U2SURP UAP1 UAP1L1 UBA3 UBA52 UBA7 UBE2A UBE2B UBE2C UBE2D3 UBE2J1 UBE2M UBE2Q1 UBE2S UBE2Z UBE3A UBL4A UBP1 UBQLN2 UBR2 UBXN7 UCHL5 UEVLD UFM1 UGP2 ULK1 UNC119B UNC45A UPF3A UPF3B UPP1 URGCP USF2 USH1C USP12 USP19 USP25 USP34 USP48 USP49 USP5 USP6NL UTP18 UTP20 UTP25 UTP6 VAC14 VAMP4 VAMP5 VAMP8 VAPA VAPB VAT1 VAV3 VBP1 VDAC2 VLDLR VOPP1 VPS11 VPS13B VPS26A VPS26C VPS51 VRK1 VRK3 VSNL1 VTN WARS1 WASF1 WASF3 WASHC4 WBP2 WDR37 WDR43 WDR44 WDR45 WDR47 WDR77 WDTC1 WFDC2 WHRN WIF1 WIPI1 WLS WNK1 WNT11 WNT4 WNT5B WNT6 WNT7A WRAP53 WSCD1 WWOX XBP1 XPO6 XRCC5 XRCC6 XYLT2 YAP1 YEATS2 YIPF2 YPEL5 YTHDF2 YWHAB YY1AP1 ZBED2 ZBED5 ZBP1 ZBTB22 ZBTB43 ZC2HC1A ZC2HC1C ZC4H2 ZCCHC10 ZCCHC24 ZDHHC14 ZDHHC4 ZER1 ZFAND3 ZFHX2 ZFHX4 ZFP36 ZFP37 ZFR2 ZFYVE26 ZHX2 ZHX3 ZKSCAN8 ZMAT3 ZMAT5 ZMIZ2 ZMYM1 ZMYM2 ZMYM5 ZMYND10 ZNF10 ZNF106 ZNF112 ZNF12 ZNF136 ZNF146 ZNF154 ZNF180 ZNF185 ZNF189 ZNF195 ZNF222 ZNF224 ZNF225 ZNF227 ZNF234 ZNF235 ZNF239 ZNF254 ZNF264 ZNF268 ZNF273 ZNF276 ZNF277 ZNF280B ZNF280D ZNF292 ZNF3 ZNF318 ZNF33B ZNF408 ZNF419 ZNF423 ZNF440 ZNF45 ZNF451 ZNF473 ZNF500 ZNF506 ZNF518A ZNF550 ZNF557 ZNF576 ZNF589 ZNF593 ZNF638 ZNF654 ZNF668 ZNF688 ZNF74 ZNF750 ZNF804A ZNF839 ZNF84 ZNHIT3 ZPR1 ZSCAN31 ZSCAN9 ZSWIM8 ZW10 ZWILCH
